Source: Rummagene, which extracts columns of genes from supplementary tables. Genes are given as human symbols even where the study used another organism, and not in the table's order.

Genes (14): HIF1A, TCF3, NR4A2, SMAD3, IRF1, STAT5B, TBP, STAT3, STAT5A, STAT6, TBX21, SF1, ZKSCAN4, ARHGAP24
Column: ENEURO.0246-17.2017.nxml--Transcription_factor
Caption: to identify genes regulated by these TFs. This approach identified an additional 100 genes (**Table 2**)  GR regulated TFs in column A (interaction from) and the targeted downstream RAGS in column B (interaction to)c-MybSTAT1STAT5AIL-6RNF12c-FosSTAT6b-MybLTBP2HNF1-αHNF1-βPAX2c-JunGhrelinZNF143TBPc-Jun/c-FosSMAD3ZNF167Mxi1RNF183JunctinRNF168LTBP3PTBP1FosBJunBJunDSTAT4RNF10A-MybLarge T antigen (SV40)RhoAZNF148STAT2SETBP1

Genes (21): STAT6, STAT5A, ZNF143, STAT1, STAT4, SMAD3, RNF183, LTBP3, IL6, RNF10, SETBP1, JUN, ZNF148, RNF168, RLIM, PAX2, TBP, ZKSCAN7, LTBP2, PTBP1, STAT2
Column: ENEURO.0246-17.2017.nxml--Interaction_to

Paper: PMC5563843
